Paper: PMC5426786
Source: Rummagene, which extracts columns of genes from supplementary tables. Genes are given as human symbols even where the study used another organism, and not in the table's order.

Column: ppat.1006329.s012.xlsx-Sheet1-Gene; ppat.1006329.s012.xlsx-Sheet1-Gene_1; ppat.1006329.s012.xlsx-Sheet1-Gene_2; ppat.1006329.s012.xlsx-Sheet1-Gene_3
Caption: a period of seven days by fluorometry to determine virus infection and replication levels (**S1 Table**)  siRNA screen data.Raw data from the three repeated siRNA screens including technical repeats. Average over the three experiments as well as Z scores and standard deviations are shown.(XLSX)  Click here for additional data file
Genes (153): VAMP1, RACK1, NEDD4L, MAP1LC3A, ERC1, MAPK8IP3, RAB5A, EPN2, EPS15L1, RAB11FIP5, ASAP2, RAB3D, EFS, VAMP2, CIB2, ARF5, CIB1, ARFIP2, DNM3, PACSIN3, PI4K2A, RAB8B, SNX1, RAB2A, RAB6A, MAPK8IP1, GIT1, WASF1, CLINT1, PI4KA, PIP5K1A, SYNJ1, WAS, RAC1, PI4K2B, AP1M2, SH3GLB2, RAB11A, CYTH3, ATM, SNAP91, VCP, ARRB1, SYT2, ARPC3, RAB6B, AP3D1, ATG12, ACACA, CBLC, CLTA, ARF1, EEA1, HIP1, DNM2, CDC42, CLTC, VAV2, RAB5C, CFL1, AMPH, PIK3C2G, ADAM10, IP6K3, CLTCL1, ARPC2, RAB4B, CAV3, RAB1A, SH3GLB1, CTBP1, CBLB, DNM1, ITSN1, PAK1, CLTB, CAMK1, SNX2, ATG5, RAB8A, HIP1R, TSG101, CD81, ARPC5, BIN1, RAB3C, STAU1, RAB7B, COPA, AP1B1, EPN3, SAR1A, ROCK1, CIB3, RHOA, AP2M1, RAB29, ARF3, MAP4K2, ARPC4, CBL, VAPB, SEC13, ACTR2, ATP6V0A1, AP2A2, AP4E1, ACTR3, FYN, ARRB2, GORASP1, FASN, PITPNM1, ARPC1B, SREBF1, PIK3CG, NEDD4, AP2B1, SYNJ2, ITSN2, COPB2, NSF, DAB2, ARF6, ROCK2, CAV2, AP2A1, LIMK1, CAV1, DIAPH1, BECN1, VPS4A, RAB4A, EZR, PI4KB, SYT1, PACSIN1, PDCD6IP, TNIK, RAB3A, VAPA, HGS, RAB5B, AP1M1, GRB2, MAPK8IP2, EPS15, PRKD1, PICALM, EPN1, RAB11B, WASF2, RAB3B
